Paper: PMC10349518
Source: Rummagene, which extracts columns of genes from supplementary tables. Genes are given as human symbols even where the study used another organism, and not in the table's order.

Column: 12906_2023_Article_4066.pdf-1-Genes
Genes (19): CDK1 EGF KRT17 CDK6 FGF2 KRT72 MCM2 CDK2 KRT5 GAPDH CCND1 ELK1 CCNB1 CCN2 CDK4 CCNE1 KRT14 VEGFA PCNA
